Paper: PMC12774564
Gene lists read by software from the paper's tables and supplementary files (Rummagene). Names were converted to human gene symbols, whatever the organism studied; row order is not kept.

Column: OncolRes-34-70143-s007.xlsx-Sheet1-gene
Genes (248): ACKR3, ADM, ADORA2B, AK4, AKAP12, AKR1B1, AKR1B10, ALDOA, ALDOB, ALDOC, AMPD3, ANGPTL4, ANKZF1, ANXA2, APOH, APP, ATF3, ATP7A, B3GALT6, B4GALNT2, BCAN, BCL2, BGN, BHLHE40, BNIP3L, BRS3, BTG1, CA12, CASP6, CAV1, CCND2, CCNG2, CDKN1A, CDKN1B, CDKN1C, CHST2, CHST3, CITED2, COL3A1, COL5A1, COL5A2, CP, CSRP2, CXCL6, CXCR4, DCN, DDIT3, DDIT4, DPYSL4, DTNA, DUSP1, EDN2, EFNA1, EFNA3, EGFR, ENO1, ENO2, ENO3, ERRFI1, ETS1, EXT1, F3, FAM162A, FBP1, FBP2, FCSK, FGFR1, FOS, FOSL2, FOXO3, FPGT, FSTL1, GAA, GALK1, GAPDH, GAPDHS, GBE1, GCK, GCNT2, GFUS, GLRX, GMDS, GMPPA, GMPPB, GPC1, GPC3, GPC4, GPI, GRHPR, GYS1, HACL2, HAS1, HDLBP, HEXA, HK1, HK2, HK3, HMOX1, HOXB9, HS3ST1, HSPA5, IDS, IER3, IGFBP1, IGFBP3, IL6, INHA, IRS2, ISG20, ITGAV, JAG1, JAG2, JMJD6, JUN, KCNJ8, KDELR3, KDM3A, KHK, KIF5A, KLF6, KLF7, KLHL24, LALBA, LDHA, LDHC, LOX, LPL, LRPAP1, LUM, LXN, MAFF, MAP3K1, MIF, MPI, MSX1, MT1E, MT2A, MTMR1, MTMR2, MTMR6, MTMR7, MXI1, MYH9, NAGK, NCAN, NDRG1, NDST1, NDST2, NEDD4L, NFIL3, NR3C1, NRP1, OLR1, P4HA1, P4HA2, PAM, PCK1, PDGFA, PDGFB, PDK1, PDK3, PF4, PFKFB1, PFKFB2, PFKFB3, PFKFB4, PFKL, PFKM, PFKP, PGAM2, PGF, PGK1, PGLYRP1, PGM1, PGM2, PHKG1, PHPT1, PIM1, PKLR, PKP1, PLAC8, PLAUR, PLIN2, PMM1, PMM2, PNRC1, POSTN, PPARGC1A, PPFIA4, PPP1R15A, PPP1R3C, PRDX5, PRG2, PRKCA, PTK2, PYGM, RBPJ, RORA, RRAGD, S100A4, SAP30, SCARB1, SDC2, SDC3, SDC4, SELENBP1, SERPINA5, SERPINE1, SIAH2, SLC25A1, SLC2A1, SLC2A3, SLC2A5, SLC37A4, SLC6A6, SLCO2A1, SORD, SPP1, SRPX, STC1, STC2, SULT2B1, TES, TGFB3, TGFBI, TGM2, THBD, TIMP1, TIPARP, TKTL1, TMEM45A, TNFAIP3, TNFRSF21, TPBG, TPD52, TPI1, TPST2, UGP2, VAV2, VCAN, VEGFA, VHL, VLDLR, VTN, WSB1, XPNPEP1, ZFP36, ZNF292
